Paper: PMC11938612
Gene lists read by software from the paper's tables and supplementary files (Rummagene). Names were converted to human gene symbols, whatever the organism studied; row order is not kept.

Column: 12879_2025_Article_10818.nxml-Table_1-ID; 12879_2025_10818_MOESM1_ESM.docx-1-ID; 12879_2025_10818_MOESM1_ESM.docx-2-ID
Genes (9): BLOC1S1, CTSG, KLRB1, PGLYRP1, RNASE2, RNASE3, RPL10A, SLPI, TNFAIP6
